Paper: PMC10896902
Gene lists read by software from the paper's tables and supplementary files (Rummagene). Names were converted to human gene symbols, whatever the organism studied; row order is not kept.

Column: fvets-11-1335152.nxml-Table_1-Gene_name
Genes (8): GAPDH, HSPA2, MYD88, NGF, PAK1, SPI1, VEGFA, WNT5A
